Paper: PMC9118462
Source: Rummagene, which extracts columns of genes from supplementary tables. Genes are given as human symbols even where the study used another organism, and not in the table's order.

Column: mmc2.xlsx-Sheet1-Unnamed_1
Caption: Multimedia component 2
Genes (250): CCL16, S100P, SIGLEC7, ANGPT2, DKK1, SELE, CHI3L1, SUMF2, ADGRG2, CD164, PAG1, MB, DAB2, NECTIN2, VCAN, DDC, LRP11, CA5A, ANPEP, ITGB7, PRELP, HSPG2, DLK1, MEPE, IL18BP, CLSTN2, TXNDC5, IL16, SLAMF7, SRC, GLRX, TGM2, BAG6, IGFBP2, CCL22, SOD2, TREML2, PAPPA, THPO, CSTB, PLAUR, CHIT1, PDCD1LG2, MMP2, CCL17, CA13, NOMO1, PRTN3, MERTK, GAL, TNFRSF10B, PCSK9, CD1C, HAO1, BOC, EGFR, SDC4, CD163, CANT1, TYMP, HDGF, CHRDL2, CTSO, IGFBP1, LEP, IGFBP7, PRSS8, MPO, FAS, IL6, IL17RA, CTRC, MMP9, NOTCH3, NPDC1, FCRL1, MMP3, PGLYRP1, EPCAM, SCGB3A2, METRNL, NQO2, PRSS27, PPP1R2, SPON1, CLUL1, DCN, DPP7, FGF21, GHRL, RARRES2, CTSZ, IL2RA, CLEC5A, CPA1, SERPINB6, TFF3, PLAT, RETN, PECAM1, SELPLG, SNAP23, AXL, ENPP7, MEP1B, CRKL, IL27, GDF2, TNFRSF10A, CXCL1, APEX1, TNFRSF14, VEGFD, EPHB4, IGFBPL1, CD4, RNASE3, CCL24, GDF15, ANGPTL7, CNTN1, REG4, TNFRSF1B, TF, PON3, TNFRSF11B, VWF, ANGPTL1, TIMP4, ANXA11, ACE2, HBEGF, TNFRSF1A, TNFSF13B, GP6, TRAP, THBS2, TFF2, SELP, KITLG, PI3, TNFRSF11A, ITGB1BP2, ALCAM, DECR1, IL6R, THOP1, PILRB, IL18, LILRA5, APLP1, NPPB, VSIG2, AMBP, CD40LG, USP8, AZU1, LTBR, ENTPD5, TNFRSF13B, PIGR, SSC4D, SERPINB8, LRIG1, FABP2, ALDH1A1, FABP4, OLR1, CD2AP, SOST, NPTXR, PTX3, ROR1, CEACAM8, COMT, CD93, RTN4R, ARG1, CDHR5, GRN, CD84, SPON2, SERPINA12, TYRO3, ADM, SEMA3F, SPP1, LGALS3, AGRP, SORT1, CLMP, CTSD, MCFD2, ENO2, HAVCR1, KLK6, QDPR, STK4, ANXA4, NADK, FGF23, XCL1, ADAMTS13, BMP6, TSHB, REN, KLK10, CCDC80, GRAP2, ADGRE2, CDH5, AHCY, MARCO, CASP3, LGALS4, KYAT1, CTSH, GLO1, TEK, CCL15, TINAGL1, MMP7, LPL, F11R, TNFRSF10C, CPB1, TFPI, IL4R, DIABLO, CTSL, ACP6, IKBKG, MMP12, CCL3, FKBP4, PARP1, IDUA, PGF, IL36R, FBP1, CXCL16, COL1A1, CD79B, FAM3C, ITGB2, CCL2, SIRPA, CDH2, IL17D, ICAM2
